Paper: PMC5533585 (part 4 of 4)
Source: Rummagene, which extracts columns of genes from supplementary tables. Genes are given as human symbols even where the study used another organism, and not in the table's order.

Column: elife-28257-supp1.xlsx-NT_NINL_Fig_6-Unnamed_0
Genes (1334): MAST4, ASCC3, CCT6A, KRI1, CEP162, RPGRIP1L, FLNA, SIPA1L1, FHIP1A, INTS14, WAPL, FUS, EML4, GSK3A, SCAF8, GAPVD1, DNAJA2, LRIF1, ARL6IP4, NPM3, ZNF318, SRP54, RPL5, EFTUD2, DCP1A, ZC3H11A, LUZP1, PRKAR2B, RAB1B, CAPRIN1, KIF7, ADNP, AKAP12, SF3B2, FXR2, NFRKB, PPP1CC, LIMA1, KHSRP, RPL8, MTDH, GIT1, CWC22, TFDP1, TPM3, PELO, DNAJB6, USP16, CTPS1, ZMYM3, BACH2, RBM17, UBA3, BCCIP, UBR5, KTN1, U2SURP, ABCF1, LAS1L, LUC7L3, ZNF384, TRIR, PPA1, ATP5F1A, GID8, DGCR8, HSPA1L, H2AC21, RPL4, PRKDC, SSR3, PSMD8, CCT7, AKAP11, NOC3L, TNKS, DROSHA, KRT1, DDX55, PHLDB2, HNRNPA2B1, PFAS, DNAJA1, ECD, CRKL, VPS51, PRR14L, CHCHD3, GOLGA4, PRRC2B, STAU2, PRDX1, MTHFD1, NSD2, FAM171A2, PAWR, EIF3B, PPHLN1, RPL12, RBMX, SF3B1, CUX1, RPL28, H3C4, ILF3, SUMO2, TAF9, LLPH, CANX, EHMT1, KRT75, XRCC5, SRSF12, EXOSC2, SACK1H, VCP, PCM1, BCAS3, RPS5, RUVBL1, KLC1, SMC4, SUN2, KNSTRN, WDR3, HAT1, G3BP1, NOC2L, RPL7A, EIF2S3, CFDP1, RPL35, PGAM5, ARHGAP21, RPL18A, TK1, U2AF2, CCDC86, RACK1, SPAG5, ARFGAP2, NELFA, RBM34, WDHD1, NUP58, YWHAE, BRCA1, NUP50, NAP1L1, PLOD1, RPL7, ALDH1B1, TOP1, PLK1, SACK1B, EPB41L3, EIF2D, C11orf58, ISYNA1, FAM135A, MTREX, MYO1B, GPKOW, TAF3, VPS45, WDR33, KRT2, ACAT1, YBX3, RPS11, PDIA6, TSFM, MACF1, RANGAP1, IARS1, C1QBP, HSD17B10, DIS3, POLR2B, ACE, DVL3, UBA2, KIAA0232, DDX42, KATNA1, CGN, MLLT11, GTF2A1, CAP1, STRN4, EIF2S2, BZW1, RPS27A, NAE1, AZGP1, NCOR1, CLK3, DYNC1LI1, NCKAP1, HSPH1, PRPS1L1, PER1, DHX29, RPL14, EIF3C, RESF1, INA, SUCLA2, RBL1, RPL23, TOPORS, PTPN23, TTK, SMCHD1, GPATCH8, IFT22, AK6, PSMC5, ZNF281, CPSF7, RPS3, MTA1, PSME3IP1, BRPF1, RRP12, ZC3H14, CHD8, RPL27A, ELP4, WASHC2C, ACACB, ELAVL1, YARS1, TEX9, RPL36, TUBGCP2, USP7, HNRNPUL1, AHSA1, NCKAP5L, RTCB, PRR12, SPAG9, KMT2C, CASK, RBM25, ATG2B, SKIC2, PIAS2, PCCA, SPTAN1, PCNA, EIF4ENIF1, MCM3AP, NUP93, SUPT16H, TPM4, TRPS1, SNX9, RPL32, RPS20, CDK13, CDC37, NT5C2, ACLY, SPEN, KIF1A, BUD13, MKI67, FIP1L1, EP400, ANK3, TRIM25, SMARCC2, SOD1, SET, YTHDC2, RAB3GAP1, HP1BP3, HNRNPK, RPN2, KHDRBS1, C1orf35, CPAP, PPM1G, SULT1A2, HAUS8, BRD9, SPART, MCCC1, TTLL5, CCDC112, CEP295, BRIP1, NOC4L, SAFB, STOML2, KIF18B, ARRB2, PSME3, ACOT7, DYNC1H1, TROAP, TAF6, KRT10, KPNA1, TUBB4B, PMS1, PHRF1, DYNC1LI2, RPLP1, RPL22, CCDC66, EIF3F, OGT, RRP9, NOLC1, TOP2A, TXLNG, RAD50, SLC12A2, RBM14, AKAP13, CEP97, CHERP, EIF4E2, RGS3, SCAF11, TAF5L, CNOT1, PEX5, YTHDF1, TP53, OSBPL8, MCM4, SRP72, NECAP2, CEP192, ARID1A, SIN3A, RAI1, RRM2, BRD8, SRPRB, KPNA2, RPS8, MCCC2, KANSL3, ESYT1, NUP62, ANKRD17, BAP1, TUBGCP3, ELP5, TM9SF2, TXLNA, CCNB1, LARP1, PIH1D1, POLA1, SREK1, MELK, PPP6R3, CEP290, ERC1, PQBP1, TRA2B, BOD1L1, YBX1, RABL6, VPS13C, CLK4, ZNF638, RGPD1, KNOP1, PRMT5, GOLGB1, DRG2, RAVER1, COPA, ZNF687, H1-10, WIZ, PATJ, KRT6B, ATXN2, AKAP8, DNM1L, TMEM263, ZFC3H1, TPX2, NAT10, XRN1, MTUS1, BRIX1, SHROOM3, RALGAPB, UBAP1, SNRNP200, PPIL4, RCC2, GEMIN5, TRIP11, COPG2, SAE1, CC2D1A, PARP1, SURF6, CNOT2, PSMD2, LBR, URB1, EXPH5, ZNF185, TUFM, QSER1, KIF4A, CNKSR3, RPS24, PSMC1, KRT9, POLDIP3, PRKD2, EIF4G1, CPSF1, TOP2B, KNL1, FIGNL1, CYLD, NUCLEOLIN, SLC1A5, IMMT, RPAP3, SRSF11, CENPE, PAF1, CDR2L, RPA3, RCOR1, TUBB6, RANBP1, BIRC6, PRP4K, EIF4B, CHORDC1, SRRM2, PHF3, HNRNPD, RANBP3, ARPC2, PAICS, SCRIB, TMF1, HNRNPL, CCDC138, FAM117B, MAP4, RPS6, GLUD1, EIF6, EIF4G2, GTF3C3, NASP, SAFB2, RFC1, PRPF31, WDR5, CRYBG3, LRRC59, MLF2, DST, NUP160, WDR77, LDHA, HLCS, SNW1, NPM1, PTBP1, MASTL, ACACA, VIM, PRPF8, USP15, RPL21, RBBP6, FLNB, DCAF7, COPB1, HAUS3, EPS15L1, CCDC85C, CBX3, NPAT, XPR1, MDN1, DDX47, DDX3X, KMT2D, USP54, DDX1, EEF1B2, ZC3HAV1, ACTR3, EPB41L5, CTTN, AGO1, SEC16A, GLYR1, BUB3, IDI1, FLOT2, RALGAPA1, PKM, YWHAQ, ZFYVE16, RARS1, MIS18BP1, MCM7, PYM1, RWDD1, SNRPA1, UPF1, PICALM, WASF2, RBM27, ARID4A, ANKS3, THOC2, AHR, RGPD4, USP53, RIOK1, ZC3H4, ICE1, H2AC25, CORO1C, DPYSL2, ARID2, TP53BP1, CCT8, RPL31, NEK9, NOL10, NDE1, NOP58, AMER1, GTPBP4, OAT, MIB1, NOP10, POLDIP2, AHCTF1, DAZAP1, PSMD3, TMEM131, VBP1, IFT81, AGTPBP1, SKP2, SLC25A10, PPP1R12A, RBM7, OFD1, SQSTM1, RBM33, HDAC1, MRTFB, NUP133, IBTK, TNRC6C, SUZ12, H1-0, RPS13, COPG1, RBM10, CDC73, TSLIG3A, POLD1, CAPZB, LEMD3, LUC7L2, RPL27, NAP1L4, TBCE, STAT3, RRP8, TRAP1, TUBB2B, H4C15, ETF1, C2CD3, CAMSAP2, NUP214, AFTPH, MTMR12, STAT1, NUFIP2, DNAJA3, NIPBL, TSHZ3, CBLL1, UBAP2L, KBTBD7, GOLPH3, APC, EBNA1BP2, SMC1A, UTP14A, SRPK2, DUT, TIMM50, ATP5F1B, CIRSR, SRSF1, ZNF250, GAPDH, BIVM-ERCC5, UNK, TUBB4A, SF3B3, SYAP1, DBNL, TNRC6A, RHOT2, RPS28, NVL, PLEKHG1, ZCCHC8, GLO1, PDK3, HBS1L, PPIG, PPIP5K1, UACA, SIPA1L3, LARS1, CCDC14, KPNA6, RTRAF, BAZ1B, SARS2, PCBP2, RP9, LATS1, TANK, RPL3, IRS2, PRKCB, RNPS1, CNOT3, DPYSL3, MYH11, MYL12B, LDHB, RPRD2, TRIM27, HSPA6, CEP152, AGAP3, NRBF2, HSP90AB1, RIF1, ANKRD26, HNRNPA3, TAF5, DHX15, WRN, RPL24, ATP1A1, AP2B1, FSCN1, GPBP1L1, IRAK1, SRP68, CCAR1, EIF3G, PIBF1, DNM2, HNRNPH1, ZMYM2, TP53BP2, CCDC88C, ZNF292, OCRL, SHMT2, SUGT1, RBMS1, LTV1, DDX20, HAUS6, PCBP1, SLK, SENP6, RPAP2, ZNF326, NUDC, TSNAX, IQCC, PDHA1, STAG2, STEEP1, DKC1, ACTL6A, FHL1, CCT3, CAMK2B, SMARCA2, TAF10, KRT8, RPN1, CMPK1, RABGEF1, TUBB, MYPN, ECH1, CNOT11, ERBIN, SRSF9, BCR, MYH14, NOP56, CLMN, RPS3A, RBBP4, FBXO7, PABPC1, SAP18, SUPT3H, DNAJC11, TAF6L, CSE1L, SMARCA4, NOL6, SSBP1, RBBP5, NUP88, GRIP1, RPS23, GMPS, TTF2, RAB11FIP1, GTF3C1, RPL15, PPP1CA, EEF1A1, CTBP2, RPS17, SART1, CCDC8, SNRPD2, SERBP1, RBM26, MATR3, YTHDF2, H1-2, CENPV, PCCB, PDCD6IP, AGO2, RPS2, TNRC6B, NKTR, EHMT2, ATP2A2, PRDX4, NKAP, ZCCHC7, NAMPT, PCNT, RSL1D1, DDX54, TUBB3, HSPD1, IFT74, TMEM33, PNN, CCHCR1, STRAP, RBSN, PHF6, CCDC77, SLC4A7, LENG8, ZMYND8, DCTN2, PARD3, AFDN, RANBP9, PDLIM5, DDX21, CSDE1, MSH6, JPT1, RCC1, RPL29, WDR83, LTBP4, MBD3, CLTC, GNL3, PHB2, L3MBTL2, WDR44, RAPH1, FBL, ADRM1, VIPAS39, DNMT1, EIF4A3, GTF2I, PTPN13, RAI2, IRS4, MAPK7, CLINT1, DENND4C, NUP153, TMOD2, AKAP9, KAT5, CGNL1, INTS1, UIMC1, TENT4B, SRRM1, CAD, CAPZA1, ERCC6L, EIF3I, MSH3, MSH2, MIA3, MACROH2A1, DLD, CHAF1A, PDCD11, CDV3, RRP1, KMT2A, PRRC2A, GATAD2A, CSNK2B, NACA, SASS6, TNKS2, LCP1, ADAR, NCOR2, YTHDC1, ANKHD1-EIF4EBP3, YLPM1, MTPAP, CHD4, SKA3, MYBBP1A, ACTR1A, PABPC4, SNRPE, TCOF1, PIN1, BLM, CAST, MGA, COBLL1, IGF2BP1, WDCP, PFKL, SF3A3, PTPN14, INTS6L, ADD3, DDX41, PCF11, SMG9, ATXN2L, WASHC5, ATAD5, DVL2, RPL23A, SRCAP, MEIOC, CKAP2, GPATCH4, RTN4, VDAC1, KRT27, KRT19, RANBP2, CLK2, FTSJ3, AP1B1, RPS7, DDX39A, CCAR2, TUBA1C, CLSPN, STIP1, ABCE1, CD2AP, PCMT1, ARF3, HSPA5, SRSF10, EDC3, KPNA4, PLEKHA7, AKAP8L, OGA, HDAC3, TAF4, ATXN7, NKAPD1, EIF4A2, FLII, KDM3B, GTF2E2, ARL1, IFT56, TRA2A, RPS15A, COPS3, RRP1B, NUP155, NKRF, OBSL1, GPBP1, FASN, VPS33B, EIF3D, DENND4A, TADA1, PCNP, TBC1D31, PRPF4, RPL17, NR3C1, UBN2, SUCLG1, CKAP5, NOL9, EPPK1, DARS1, TFCP2, NUP42, EEF2, RPS27, DDX50, NHP2, STRN, POLD3, PDHB, SCAF1, ERCC4, AHNAK, ACIN1, FAU, GDI1, GNL1, RBM28, MDH2, BAG4, GTSE1, SNAP47, CDC5L, NOP2, MYCBP2, CTSB, BCOR, POLR2H, TBCB, TLN1, HDGFL2, HNRNPA0, APBB1, BAZ1A, FAAP20, CCNT1, MAML1, NONO, TUBG1, PHIP, STRN3, PCGF6, GIGYF2, CNN3, NUP205, H3-3B, KIF11, DDOST, RPS15, TADA3, MAP1B, ACTG1, SUGP2, RBMX2, AP2A1, KIAA0319L, THRAP3, MCM2, RPP25L, ZSWIM8, EEF1G, HNRNPU, LCOR, GCN1, ZBTB9, DYNLL2, COPE, DDB1, SON, IGF2R, SMARCB1, NELFE, RPL13A, WARS1, TFIP11, DSTN, XRCC6, CACTIN, GCC1, H2AC19, ZC3H13, DNAJB1, ZNF106, CAMSAP1, RPS14, STK4, ZBTB33, IFT46, ZBTB21, TASOR2, LGALS3BP, PTGES3L-AARSD1, RPL26L1, PHF8, ZNF598, DZIP1, CDK12, KIF20B, RPL13, N4BP2, NCAPG, CDK11A, H3C13, MYH10, SLC25A5, KCNQ5, LMNB1, MED1, CAMK2D, HSPA9, HAUS5, RPL11, NBN, ACTA2, RBBP7, WNK1, MCRIP2, CIC, CEP55, TARDBP, RNF2, CWC27, MYH9, DICER1, RPL19, TJP1, YEATS2, OBI1, RAB3GAP2, HNRNPF, PROSER3, PALM2AKAP2, CTBP1, SF3A1, LYPLA2, WDR82, NME1, SKP1, MEPCE, ECHS1, TUBB8, AIFM1, RSF1, EIF4G3, UBE2N, FUBP3, EDC4, DDX27, EIF2S1, SMARCA5, CEP112, PRPF40A, ILKAP, TOX4, CCT4, MAP2K1, CNOT10, NAA10, ABCD3, TBL1XR1, MTA2, IK, NOL8, EPRS1, TASOR, PAXBP1, PRKCA, PDXDC1, XRN2, MOB4, CSNK2A3, AP3D1, ASH2L, PLEC, DYNLL1, TTF1, TAB1, EIF4H, NAV1, TUBA1A, NFX1, BICD2, PRRC2C, WRNIP1, BAG2, PRDX6, DHX9, ICE2, UBAP2, HDHD5, HSPA1A, SUMO1, TCP1, ZCCHC17, EPB41L2, LIMD1, NEDD1, ODF2, CKB, WDR45, COQ2, DIDO1, RUVBL2, DPYSL5, RAPGEF6, RAN, RPA2, SENP3, SUMO3, NEK4, ADD1, SVIL, SLC25A3, POP7, AFG2A, TAGLN2, XIAP, CAMK2G, SIPA1L2, CBX8, AP3B1, TUBA1B, ATXN7L3B, SUPT20H, CFAP20, ALMS1, ILF2, PLRG1, LMNA, BTF3, PRMT7, CTNNB1, MTAP, SEC13, EIF3A, BTF3L4, MYL6B, EPB41, TIPRL, ATF7IP, CAPZA2, GNL2, PSPC1, KDM6A, KIF14, VARS1, HNRNPH2, GUF1, H2BC3, DCTN1, SRSF8, RAI14, SLX4, ZNF592, CFL2, SPTLC1, HMGXB4, RREB1, DSP, SMARCC1, PSMA4, NUDT21, L3MBTL3, TRIM28, HRNR, RPS4X, H2AZ2, ARHGEF18, TPR, ANLN, RUSC2, CSNK1A1L, ARFGAP1, HAUS7, KIF23, ANKRD11, VIRMA, SFPQ, EHBP1, CCT5, HSP90AA1, TJP2, RPS12, PC, PUF60, TMPO, SH2D5, RBFOX2, DDX17, GPATCH1, PSMC4, CAMSAP3, HDAC2, ANKRD28, MYBL2, PSMG1, XAB2, NIN, PSMC3, TANC1, TAF2, HNRNPR, NCAPH, KLHL5, CPNE8, HMBS, ESF1, RPA1, TAF9B, PSMD4, HDLBP, PSMD14, MACO1, MCMBP, HACD3, HNRNPA1, TSC1, MAP7D3, SNRPN, PIGU, SYNRG, FOXK2, BRCA2, SMAP2, HELZ, NOP53, SPTBN1, SMG7, EMD, NSUN2, HNRNPM, ARCN1, TTC17, SRSF7, CDCA2, PUM1, DHX38, CCT2, BPTF, SNRPD1, EIF4A1, HSPA2, EPS15, KIAA1671, SMC3, MAP3K7, LGMN, NINL, SUPT7L, SNRPF, ENTR1, KPNB1, SRGAP2C, MTR, CALM1, CFL1, CDC42BPA, MYL6, DDX24, ZNF226, SYNCRIP, APOH, WDR70, RFLNB, CPSF6, PPP1CB, NSFL1C, TAF15, ENO1, EIF5A, PRPF19, MPHOSPH9, COIL, CD2BP2, KIF1B, ZMYM4, LAMP1, DHFR, SETD2, RPL18, ALDOA, PSMC2, TPD52L2, PDLIM1, BRWD1, CCDC47, SSRP1, RBM39, PRKD1, DVL1, CETN2, POLR1C, SND1

Column: elife-28257-supp1.xlsx-CT_NINL_Fig_6-Unnamed_0
Genes (1917): MRPS5, MAP2K3, ATAD2, LCOR, TASOR, SRSF11, SENP1, SHCBP1, RACK1, PDCD11, MPDZ, RASSF7, PDAP1, TBCE, ABCD3, NEK4, HNRNPU, USP11, BRWD1, BUD31, UBP1, RASAL2, ZNF292, TJP2, HSPA4, ODF2, RPLP2, NOP58, RASSF5, FAU, TMED10, ESYT2, RBBP9, CENPC, SPAG9, AASDHPPT, H1-10, RPL27A, CUL4B, PSMD14, COPE, NEK1, ACTL6A, UTP15, PAN2, DNM3, BICD2, CTR9, VIRMA, EMD, MTREX, UBAP1, EPS8, CHAF1A, CEP350, SMARCC2, PPIE, ATP2A2, SND1, PPHLN1, TAF9, TRO, DIAPH1, BRIX1, VBP1, TRIP11, ALYREF, BOD1L1, SMARCC1, PPIG, FAM91A1, TXLNA, MORF4L1, MLXIP, ACLY, MTCL2, TRA2A, STEEP1, SUPT16H, RAPGEF6, ZNF318, NOC2L, HSDL2, ERCC1, ARGLU1, STXBP4, CTBP2, CAPZB, SIK2, ZNF598, NFATC2IP, PSMC3, RSL1D1, EHMT1, PTBP1, CAPZA2, PLAA, ZHX2, SF3A3, WDHD1, TELO2, AIMP1, PAICS, KIF13A, GPN1, KIAA0586, SNIP1, JPH1, ANKHD1-EIF4EBP3, TASOR2, TAF9B, CHAF1B, FIP1L1, CCDC86, LMO7, CPSF6, MARF1, NUFIP2, COIL, HAUS2, BRD7, RCC2, CEP55, PCMT1, TUBB4A, EIF2S3, XRN2, PRMT7, TNIP1, RBM4B, GPBP1L1, GMPS, C6orf132, RPA1, SH3RF3, IWS1, BZW1, HEXIM1, ZC3H4, EPB41L2, WNT16, DCTN2, VCP, RPS8, SACK1H, SRSF12, RGPD6, TOP2A, ETAA1, PCNP, NPM1, TBC1D5, KDM5A, ARPC1A, LIN9, UBE2O, SNRPA, ENO1, KLC2, SMG6, CCDC102A, DEK, MAPRE1, DNTTIP2, PTPN14, IFFO2, UBE2M, VPS45, MIA3, OSBPL8, HSP90AB1, WASHC2C, WARS1, ALMS1, TRMT1, PRRC2C, HAX1, PSMC4, KRT77, SH3GL1, CEP63, CTBP1, ELL, ACACA, TUBB4B, MRPL23, ACAT1, YWHAQ, PTGES3L-AARSD1, USP7, RPL19, TTC31, PSMD2, EIF2S1, PAN3, DNAJC11, EXOC4, MTAP, BAP1, PPP2R1A, LIMD1, TAF3, NOL6, RPS13, HDGFL2, DHPS, PABPC1, SAFB, PINX1, MDH2, MSH2, RGPD3, UBR5, CCDC66, RALGAPA1, DDX6, SRPK2, FXR2, CCT4, PGAM1, DNAJA2, AKAP12, CWC22, SRRM2, CWC27, ACE, DGCR8, DDX55, RPS3A, HBS1L, TNS3, VPS52, DHX37, COPS4, ANKRD17, MAGED2, YWHAB, TBC1D15, MICAL3, CBX1, YEATS2, LRIF1, SMC1A, AKAP9, GPS2, WDR37, RSF1, MACO1, PSMC1, PDK3, TBC1D10B, GATAD2A, DRG2, RBM10, CLK4, KIF1A, CEP128, CEP89, FLNA, ICE1, ECH1, HSPA6, MAP3K7, ANKRD26, BTF3L4, SMAP2, WASHC5, DIP2B, IRS4, CTCF, CEP290, RIOX1, AKAP11, CALD1, DOT1L, NUP58, RPAP2, PELO, POLDIP3, TLN1, ATXN2L, PPP1CA, MAPK7, TSNAX, SAMD4A, MACROH2A1, TBKBP1, CIRSR, CEP152, IFT74, TAB2, PUF60, RPL4, TPD52L2, PHIP, TNRC6B, AP3B1, KPNB1, TMF1, DIAPH3, SUCLG1, ARHGEF26, FBXO7, NUP133, AP2M1, LAS1L, NHLRC2, ISYNA1, TUBA8, TTR, SIPA1L2, KPNA4, PHAX, HDAC2, MYO1B, RUSC2, RAB5B, H2AZ2, HSD17B10, TUBA1C, PRKDC, TDRD3, AIFM1, EIF4ENIF1, GRWD1, WDR43, NCOR1, ST7, TNIP2, BLOC1S2, CHTOP, INTS1, PKLR, ACTR3, BRD9, MAT2A, EIF3F, C1orf35, LARP7, MTR, SDE2, BRD4, CENPF, LRWD1, ACTA2, ZNF281, SSBP1, CIC, DAB2IP, TRIM28, MAP3K1, MPHOSPH10, KMT2D, DYNC1LI2, SPATA2, ENY2, GCN1, CNTLN, THRAP3, DDOST, MAML1, BTAF1, NKAPD1, TANC1, MAP7D3, ELOC, PSMC6, PAF1, LYAR, CPSF1, ADD1, LCA5, PGAM5, KNL1, RPS27A, GCDH, DDX23, RUVBL2, DGKE, TWF2, POP1, RPL36A, KAT5, DNAJC17, CSNK2B, KIF1B, GUF1, ALDH1A2, NUP88, PI4KA, CGN, ERC1, RPS6, VPS13C, SUPT7L, GLO1, HSD17B12, PRR12, EXO1, CEP95, TCERG1, NUCLEOLIN, RAB3GAP1, SEC24C, KIF23, HSPA1L, GTF3C5, BCORL1, H1-0, KMT2A, MBD2, NSRP1, RPL7A, ANLN, ICE2, SORBS2, CTNNB1, PROSER3, SNW1, VPS33A, NANS, EHMT2, G3BP1, GIGYF2, DDX1, RABEP1, RAI14, NKTR, MLF2, ASXL1, VDAC2, KRT10, WASF3, CNOT11, WIPI2, FAM135A, SETSIP, CTDSPL2, CCAR1, TBC1D31, PCBP2, UBA2, SMG9, SLU7, NCAPH, RBM26, HMMR, RBMX2, WEE1, HNRNPH1, TPX2, RAD50, NPAT, DDX50, BAIAP2, GDI2, ZNF507, SCAF11, IGF2R, KIDINS220, CCDC85C, NEFL, DNAJC9, RBM39, AFG2B, LRRC40, FAM171A1, SF3A1, HNRNPK, SLC25A3, TRA2B, IBTK, ZNF451, TTF2, AP2B1, IFFO1, ZNF644, RAD51, NCAPD2, FUS, KIF11, ENAH, MFAP1, USP15, SRP54, IQSEC1, PKM, TOX4, RPS23, XIAP, DTNB, AP1G1, TRIOBP, TRAPPC5, OGT, RIOK1, ATP5F1A, WRNIP1, SLC1A5, UTP4, PHRF1, SMARCA5, CDCA2, TBPL1, JPT1, ZMYM4, RABL6, LGALS7B, SF3B1, SEC16A, GEMIN5, XRN1, NELFE, UBA3, EP400, PIBF1, RBFOX2, RPS4X, RPL18, STAG2, DIS3, ARID4A, NOL8, SMN2, RPS16, DDB1, HRNR, SH3RF1, BAG2, CEP295, SUGT1, MTDH, UBXN1, MCM7, CAMK2B, RREB1, L3MBTL3, DDX18, YWHAG, CDC40, DCTN6, SREK1, ALDOA, KDM3B, PSMA4, NKRF, CCT3, REPS1, MAK16, ACTR10, BRCA2, DDX39B, RNPS1, LGALS3BP, PARD3, MEPCE, DIMT1, PIK3R4, YLPM1, WDR5, GTF2E2, ARRB2, PARN, CCNT1, TRIO, PDCD5, BRIP1, IFT46, MTA2, PDCD6IP, ZBTB2, TP73, SKA3, ZMYM3, CCHCR1, LUC7L3, WDR82, UIMC1, DDX39A, EDC4, GOLGA2, TKT, PNN, RPS2, SDHA, ABCF2, CEP170B, FHIP1A, SF3B6, ZBTB10, CRNKL1, VCPIP1, MCCC1, HOOK3, GOLGA3, UBAC2, IFT81, MRPL41, DSG1, CCDC88A, HSPA1A, PPIL2, KRT34, PLEKHH2, PFDN6, CRYBG3, RELA, DVL1, AKAP8, TAOK1, NOL11, DNM1L, RPL23, OTUD4, CNOT2, SURF4, CLSPN, CDK12, CLTC, SAFB2, NFX1, GPATCH2, RPL30, CCT8, ZNF280C, HNRNPUL1, DDHD1, NXF1, BIRC2, ANKRD11, EIF2S2, AAR2, SETD2, GSK3A, JCAD, TACC1, PLK1, KCTD3, PCM1, TUFT1, IFT22, TTC28, GGA1, PGD, N4BP1, SIK3, KIF7, SON, ZBTB33, RFX7, WNK1, HNRNPC, TRIM37, SIN3A, SYNCRIP, YBX3, CPNE8, MASTL, ITSN1, GLRX3, ZC3H14, CFAP97, APBB1, RPS12, COPA, TCOF1, LSM12, SUMO1, CCDC43, IGF2BP1, KBTBD7, ARMCX5-GPRASP2, PGRMC1, RAB35, KIAA1671, TAB1, DPYSL3, SACK1B, NUP153, HELZ, RPS17, HMGXB4, KIF2C, PRKAA1, RBBP4, WRN, GLYR1, GPATCH8, IFT20, FRG1, EP300, DROSHA, MTA1, ZFR, CHMP4B, GPBP1, COPS3, BCR, RANGAP1, MYO18A, DCTN1, PEX1, PDHB, MCM3, PPIA, CMPK1, IMPDH2, AHNAK, ZNF518B, SF3B3, WDR18, NOP56, ETFA, TNRC6A, WASHC4, TUBA1A, FERMT2, N4BP2, CAST, WDR11, COMMD4, MYL6, PDLIM7, ZNF687, PDLIM5, CNOT3, GNB2, TUBG1, NR3C1, RPS7, NUP50, PRDX4, ACTN4, TAOK2, XAB2, ZCCHC17, RBM27, SF3B2, SF3B5, PSME3IP1, LATS1, PSMC2, PABPC4, SNX9, USP16, TSPYL1, SYAP1, CENPE, NASP, CDC20, DDX21, SNRPD1, SNRPA1, FHL1, SNRNP200, KRT31, CTNND1, ADAR, KCNQ5, HDAC3, MRPL24, RTRAF, E2F5, KRT2, NOLC1, PRKCD, ARHGAP35, RRS1, KMT2C, CAMSAP3, TAOK3, HDLBP, SNRPF, POLR3D, ANKRD28, FIGNL1, ESS2, VIPAS39, CSNK1D, PPIP5K1, NUP98, SEC63, EEF1B2, GCFC2, GPHN, DDX31, RCL1, RPL10A, PALM2AKAP2, NOP53, ASPM, EBNA1BP2, IRAK1, SCAMP3, EIF3A, SVIL, SMC3, RPL31, TUBB6, RRP12, CLEC16A, NOP2, RPL24, PAXBP1, RPL5, SUMO2, GTF3C1, TAF6L, KRT9, SIPA1L1, LIG3, PIAS2, PRPF8, IFT27, MED26, SART1, USP31, PSMD3, ARL6IP4, GAPDH, SRGAP2C, POLA2, TEX9, RAB5C, GOLGA5, RPL21, BRPF1, CEP97, RPL35, RPS15, DVL2, RPL26L1, NOP10, SUGP2, BIRC6, ATF7IP, DBNL, RAB1A, HNRNPM, PSMC5, NAMPT, CRKL, TP53, YTHDF1, ECD, LRRC59, STIL, RFC4, MRGBP, LATS2, PICALM, COPS2, GGA2, BACC1, PRR14L, NSUN2, ANAPC4, RIMBP3, TAF6, CCDC112, POM121, NEDD1, MCM6, SKP2, ATP5F1C, CLMN, ASCC3, PRDX1, GNAS, CSNK1A1, AHR, H1-4, RPL15, DNAAF2, SRSF3, ZGRF1, DHX57, ARFGAP1, SLC16A1, PRRC2B, STAT1, KIF4A, APC, PRRC2A, DCP1A, SAMM50, ECHS1, AMER1, SEC24B, RAB21, SRSF10, OBI1, TET1, CCDC8, PPP4R3A, STAT3, NACA, YTHDF3, PPP1R12A, SYNRG, C19orf44, STAU2, WRAP73, PHC3, RPN1, RBMX, CNN3, PWP2, TEX2, HIRA, MPND, H1-2, AGO2, BRCA1, SDCCAG8, CILK1, YWHAE, ERBIN, SSRP1, ARF3, AFG2A, EIF5A, C1orf198, TOPBP1, RB1, DPP3, OFD1, PDLIM1, WAPL, MYBBP1A, NSD3, H2AC21, BAZ1A, KIF5A, HSPH1, KRT14, ASH2L, LARS1, UTP3, CHUK, SPEN, TFDP1, RPL10L, EPS15L1, CANX, GTF2I, DDX27, NCBP1, MRPL21, UBAP2L, CPSF7, RSBN1L, TBL1X, AFF4, IQCC, LTV1, SUPT20H, NUDC, WDR33, ZFYVE16, NELFA, EIF4G3, ELAVL1, EEF1A1, MAST4, RPP30, ZBTB21, H2AC25, TRIP6, BICD1, ZFHX4, RFLNB, CARD8, ABL2, PROSER1, KATNB1, TNRC6C, ORC2, H3C13, RPL7, CLINT1, UBN2, EMC1, WDR45, NIN, RNF2, KRT5, PARP1, ZCCHC14, POLDIP2, ARHGAP32, GID8, PRKD1, EFTUD2, NOC3L, PHF3, TARDBP, DKC1, HP1BP3, EIF3D, PKD1L1, BCOR, DENND4C, NCKAP5L, PRPS1, LUC7L2, CZIB, ZRANB2, NAA40, KIF14, NUP54, DHX30, SKIC2, IGF2BP2, CCAR2, CDK13, ASNS, GOLPH3, DDX46, ATP6V1A, RBBP6, RAB3GAP2, FNDC3A, RPAP3, IMMT, RAI1, ELAC2, TLK1, CD81, NARS1, SCRIB, EIF5, HIGD1A, RPL18A, PRIM1, AMOTL1, SMARCE1, EPS15, POLR3A, SLC25A6, TANC2, MCMBP, DIAPH2, GNPDA1, KIFBP, GSPT1, AKAP13, YTHDC1, ANKLE2, ZNF638, SACK1G, RBM14, PIH1D1, FOXK1, DCTN4, CENPV, RPS15A, PCBP1, AGO1, KATNA1, STRN3, PRPF19, CHERP, CHD4, RANBP9, KRT75, TFCP2, TCP1, PEX5, ESRRB, MTUS1, NDE1, SULT1A2, RSRC1, DHFR, NHP2, SBNO1, PAK2, IPO8, CBX5, KHSRP, CTPS1, SMARCD1, RBSN, MCRIP2, TRPS1, PABPC5, SYNJ1, USP53, HNRNPA0, RNF10, PPP6R3, TECR, PCCB, NIFK, BUB1, SYNE2, SNAPIN, EPB41L5, RPS11, CDC42BPA, RRP1, PPIL4, RPN2, CCT6A, ANKS1A, MIS18BP1, ELOA, STOML2, BRD8, POLR1F, VARS1, VDAC1, MKI67, PCF11, FLII, HSPE1, TSFM, CKB, DYRK1A, CFL1, RPL22, PSMG1, TFG, SETDB1, RPL12, PRMT5, TUBB, EIF2B4, FAM117B, PHF8, FAM50A, MRPS34, DHX36, LMNA, PFAS, CCT2, EIF3I, TJP1, KRT3, PRPF38A, NEK9, PFDN5, UTP23, CALM1, AP2A1, FAIM, ADD3, CUX1, PLRG1, ANGEL2, TUBGCP2, ECPAS, GAK, R3HCC1L, PAM16, BCAS2, CORO1B, RPL27, TPD52, HROB, ANAPC1, RALGAPB, PPAN-P2RY11, EPB41, NKAP, HLCS, XRCC6, FAAP20, NUDT21, MPHOSPH9, SNRPG, ESYT1, TAF2, KPNA2, TOP2B, BZW2, KDM1B, TBL1XR1, DNAJB6, PUM1, CSNK2A2, RIF1, NOL10, TMPO, DENND4A, FASN, EIF4B, FHOD1, WRAP53, H2AC19, RPL17, PRKCA, PPP1R13B, SH3D19, PSME3, AHCTF1, NCAPG, PC, TTF1, SNRPE, ILKAP, BIVM-ERCC5, PRPF4, RBM33, BMS1, TOPORS, PRPF31, RSRP1, TCHP, CAP1, ARL1, MCM3AP, DCTN3, CYB5R3, PPA1, TMEM263, CNKSR3, RBM17, S100A9, CNOT10, PSPC1, ZNF250, RPL32, DYNC2H1, ILF2, WDR75, GPATCH4, VIM, PPP1CC, SNU13, CORO1C, TIMM50, NPM3, RARS1, NAE1, RPLP0, DHX16, ZC3HC1, SLC12A2, CAMSAP2, RBM28, ATG2B, DPF2, SLFN11, EDIL3, ZNF875, KRI1, NAV2, CAMK2D, RGPD4, GIT1, CDC37, ODF2L, PPIB, RPS5, NFRKB, ATP5F1B, PFKM, EIF3G, GNL3, SPATA24, CBX3, RFX6, TAF4, DPYSL2, EMSY, RFC1, WDR70, TOP1, TUFM, KRT6B, RRM2, RRP9, ARID2, DNAJA3, BANF1, RAB11FIP1, RIBC1, CEP162, HNRNPL, IST1, FARSB, GNL2, SRPRA, EIF4G1, SRSF7, RP9, OGFOD1, H4C15, RPL28, PLEKHA7, EIF3B, KPNA3, MYL12B, RESF1, FLNB, MTHFD1, TET2, GARRE1, CKAP2, TRIR, RRBP1, MCM2, RBM34, SFPQ, SF3A2, DYNC1H1, AKNA, TFIP11, RBL1, FCHO2, KIF5B, SCAF1, EEF1G, POLA1, DHX9, CCDC138, RANBP1, DDX24, CDC73, CAMSAP1, TMEM33, AGRN, RBBP5, CYLD, RPP38, KDM1A, IDH3B, SMG1, DYNLL2, NAT10, CSE1L, DLG5, KNOP1, MATR3, EIF3C, NUP160, HNRNPA1, UBE2D3, U2AF2, PTPN23, ALDH1B1, TUBB2B, FAM184A, SRSF8, LLPH, NINL, ASPSCR1, MACROH2A2, RPL3, NUP62, RPA3, BUB3, GMDS, PCNT, GOLGB1, HAUS7, RAB1B, ABCF1, EIF6, PATJ, PDLIM3, COPB1, HNRNPF, SNRPD3, CCSER2, RAVER1, NUP155, PDZRN3, SPTBN1, SNRNP40, ZCCHC8, RPL8, BCAS3, KIF20B, BRF1, IK, ATRX, KRT1, PEX14, RPL37, SUB1, PQBP1, MGA, CC2D1A, TRAF4, LARP1, TPI1, GTF2B, RPL36, HDAC1, STK4, PURB, PRCC, PLEC, SYNJ2, TP53BP1, CDR2L, RPA2, WASF2, TAGLN2, CCDC12, SMG7, NOL9, CCDC88C, H2BC12, CAPRIN1, PPP2R3A, WDCP, MIB1, SNRPN, MEIOC, API5, NCOR2, PSMG3, STUB1, MRPL44, ING3, YTHDF2, IKBKG, TADA1, HNRNPA2B1, UTP14C, KIF21A, APEX1, RBM22, VPS33B, EIF4E2, SF1, ZMYND8, WDR83, SNRPB2, TENT4B, ARHGAP29, MAPRE2, DSP, TTLL5, CHD8, RPLP1, CPAP, BUB1B, STRN4, KRT8, ZC3H11A, DVL3, PHB1, FBL, CDK11A, TSC1, CNOT1, PLEKHG1, TAB3, CDC123, ZNF148, MYH9, SRRM1, SGO2, HAUS3, MAP2K2, MTPAP, DLD, TRIM25, RPL38, CSDE1, BACH2, RGPD1, CEP250, SANBR, CNOT7, PFKL, QSER1, KRT19, TP53BP2, TXNL1, DCAF7, GTSE1, TUBB3, STIP1, SIPA1L3, MTA3, RTN4, THOC2, SLK, NUP93, PEBP1, EIF2D, ERCC6L, XRCC5, NABP2, RPL13A, MAPKAP1, RPL29, RPS14, ZMYM2, AXIN1, SKP1, CPSF4, NRBF2, MZT2B, UPF1, DYNC1LI1, NUP214, PRPF3, AFTPH, SART3, ITPRID2, DHX38, TRAP1, CEP20, AGFG1, SDCBP, MYO1F, H3C4, DARS1, PASK, SHROOM3, CTTN, LMNB1, GOLGA4, NONO, LUC7L, HACD3, RBBP7, CBX8, EIF4A1, EHBP1, SSR4, EDF1, SAE1, TAF10, SNAP47, NUP107, PRKAR2B, MACF1, ELP4, DICER1, CWF19L2, EEF1D, PRP4K, EEF2, RAPH1, DDX42, BPTF, SUGP1, MTMR12, ARFGAP2, NDC1, ACACB, WIZ, NDC80, DNAJB1, SMAP1, SUMO3, DIDO1, NT5DC1, SMC4, NAP1L1, RPL13, BTF3, CAD, DOCK7, DDX54, DDX3X, GFM1, PTER, DNAJA1, HSPD1, COPS6, PCGF6, RPL23A, PRKD2, BCCIP, H3-3B, WDR77, CETN2, EXOSC3, DHX15, CHORDC1, PPP2R5D, CGNL1, TAF5L, LBR, C1QBP, TROAP, CEP112, CP, CFL2, SRCIN1, CCDC57, NME1-NME2, NSFL1C, TPR, CCNB2, HNRNPH2, LENG8, PUM3, DDX41, MCM4, TUBA1B, KPNA1, TTC1, DHX29, RIMKLA, C11orf98, LRBA, CAMK2G, TBK1, HSPA5, MPRIP, SURF6, NFKB1, CCDC22, H1-6, CCDC14, ZC3HAV1, HAT1, SLC4A1AP, TXLNG, TTC17, COBL, SGF29, IFT56, POGZ, TYMS, LARP1B, DST, KIZ, TBL3, MED1, RPS3, RRP1B, ENTR1, SYNM, PCNA, CCT5, VPS51, HSPA9, WDR3, SMCHD1, ATP6V1B2, GTPBP4, SAP18, KTN1, CACTIN, ARHGEF18, GCC1, CCDC15, ZNF460, FSCN1, NDUFA9, SMARCA4, RBM25, EIF4H, PSIP1, DDX17, EWSR1, SRP68, SRP72, PRPF38B, ANK3, U2SURP, CEP43, ARCN1, PNISR, SMARCB1, AHSA1, CLASRP, ETF1, PLXNA1, KIAA1217, IARS1, CEP120, DDX47, PDXDC1, RFK, ARHGAP21, ILF3, ZC3H7A, SERBP1, SENP6, RANBP2, ADNP, PABPC1L2B, TRIP12, RBFOX1, PER1, LDHB, LDHA, TTLL12, SCOC, AP3D1, DDX20, TSLIG3A, APOBEC3C, AKAP8L, CPD, RTCB, TBCB, KRT6C, RPF2, YBX1, CIT, WDR36, POC5, GTF3C4, GPN3, TAF5, SALL1, PAWR, MCCC2, MSH6, STMN1, LIMA1, EDC3, SPAG5, ACTR1A, AHI1, TTK, TNKS, FARSA, AP1M1, ATG2A, QTRT2, SPART, PRMT1, ZNF512B, EPRS1, WDR44, ACTG1, OGA, SRSF1, CFAP20, MAP1B, MCRIP1, ZFP82, ATXN7, CEP192, VAPB, GPI, HSPA2, FTSJ3, CNTROB, GTPBP1, USP54, ZFC3H1, ACOT7, EXPH5, ABLIM1, AGO3, EIF2AK2, CCNB1, ATP6V0C, PTPN11, EPPK1, BMP2K, APOH, CD2AP, ITCH, TARS1, CNOT9, PHLDB2, PRPF6, BRMS1L, RPRD2, ZNF592, CCDC77, PPP6C, BLM, RPL11, STRN, FMR1, RNF214, TBC1D30, SASS6, TRMT1L, PRKD3, SPTLC1, PKP4, NUDT5, G3BP2, DNMT1, RPS25, GAPVD1, PPP1CB, CWC15, TBC1D4, PTPN13, MBD3, CFDP1, SKA1, NAA10, GPATCH1, SSX2IP, PTPN12, DYNLL1, SETX, PRDX2, DNAJC8, KRT16, USP19, PLEKHH1, AIMP2, PHB2, POLR3C, MAST2, CHD1, ZNF106, ABCE1, RPS24, L3MBTL2, CDC5L, COPS7A, AGTPBP1, SATB1, WDR62, RPGRIP1L, KDM6A, DRG1, DCD, UBAP2, RPS27, RNF40, SRCAP, SLX4, EIF4G2, LEO1, RABGEF1, USP10, ORC3, HNRNPR, MYH10, CNN2, BAZ1B, MNAT1, CLK2, PCCA, SNRPC, CEP135, AKTIP, HNRNPA3, STRAP, KATNAL1, MAP3K20, UTP18, MYO9A, RUVBL1, CEP44, LARP4B, NIPBL, ACIN1, ZNF512, ELOB, GPALPP1, SHKBP1, PRKCB, DRC4, DNM2, KNSTRN, ATAD5, UTP14A, H2BC3, KIF15, MOB4, WNK2, NBN, SPTAN1, INA, AP1B1, EXOSC10, KHDRBS1, JADE3, SENP3, TARBP2, HAUS5, SEC13, TMEM131, PLEKHA5, SNRNP70, SPAST, DNMBP, TIPRL, NSA2, ATAD3A, AFDN, NVL, SCLT1, CD2BP2, ANXA2, KIAA0319L, LIN37, YTHDC2, COPG1, KPNA6, CCT7, AGAP3, SMC2, ARID1B, HASPIN, HAUS8, CIP2A, VCL, CKAP5, GPKOW, SLC25A5, EFL1, HSP90AA1, RBMS1, PRDX6, LUZP1, RPL14, HAUS6, NT5C2, CPNE1, ERGIC2, RAN, PEG10

Column: elife-28257-supp2.xlsx-Figure_2C_labelled_proteins-Notes_enrichment_ratio_of_proteins_detected_only_in_IC2-BioID_was_set_to_1024_for_graphing_purposes_only
Caption: the enrichment of each identified protein relative to a soluble BioID alone control (Figure **2**)  Mass spectrometry data related to Figure 2.This excel file contains the mass spectrometry data that was used to generate Figure 2C (second tab) and 2D (first tab).DOI: http://dx.doi.org/10.7554/eLife.28257.018
Genes (20): DCTN3, DCTN1, DYNC1LI2, BICD1, DYNLT1, ACTR1A, HOOK3, DYNC1H1, DYNC1I2, DCTN2, DCTN6, DCTN4, BICD2, DYNLRB1, ACTR1B, DYNLL1, HOOK1, ACTR10, DYNLT3, DYNC1LI1
